Paper: PMC7104528
Source: Rummagene, which extracts columns of genes from supplementary tables. Genes are given as human symbols even where the study used another organism, and not in the table's order.

Column: 12920_2020_707_MOESM6_ESM.xlsx-Supplementary_Table_4-Additional_file_6_Information_of_the_gene-gene_interations_in_purple_module
Caption: expression levels of each TIME-associated lncRNA/mRNA and performed survival analysis. In total, we identified 2**6**  Additional file 6. Information of the gene-gene interactions in purple module
Genes (173): ABI3 ADA2 ARHGAP15 ARHGAP9 BATF BTK BTLA C11orf21 CASS4 CCL19 CCR4 CCR5 CCR7 CD180 CD1B CD2 CD226 CD244 CD27 CD28 CD37 CD3D CD3E CD3G CD4 CD48 CD52 CD53 CD6 CD79B CD84 CD8A CD8B CD96 CIITA CLNK CMKLR1 CNR2 COL6A5 CR2 CRTAM CST7 CTSW CX3CR1 CXCL13 CXCR3 CXCR6 CYTIP DOCK10 DOCK2 DOK2 EVI2A EVI2B FASLG FCRL1 FCRL6 FERMT3 FUT7 GAB3 GBP4 GFI1 GPA33 GPR171 GPR174 GPR18 GPR25 GPR65 GPR82 GPRIN3 GPSM3 GRAP2 GZMK GZMM HLA-DOA HLA-DQA1 HLA-DQA2 HLA-DRB5 HTRA4 IKZF1 IL10RA IL12B IL16 IL18RAP IL2RG IL9R IRAG2 IRF4 IRF8 ITGAL ITGB2 ITK ITM2A KCNA3 LAIR2 LAX1 LCP2 LGALS2 LILRA4 LILRB1 LRRK2 LTB LY9 LYZ MNDA MPEG1 MS4A1 MYO1F MZB1 NAIP NCKAP1L NFAM1 NIBAN3 NKG7 NME8 NRROS NUGGC P2RX1 P2RY10 P2RY13 P2RY8 PDCD1 PEAK3 PIK3CG PIK3R5 PLA2G2D PLEK PPP1R16B PRKCB PTCRA PTPRC RASAL3 RGS18 RHOH SAMD3 SASH3 SCML4 SELL SELPLG SH2D1A SIGLEC10 SIGLEC8 SLA SLA2 SLAMF1 SLAMF6 SNX20 SPI1 SPN SPOCK2 TAGAP TASL TBC1D10C TCL1A TESC TESPA1 TFEC TIFAB TIPE2 TLR10 TLR8 TMEM176B TMIGD2 TNFRSF13B TNFRSF17 TNFRSF1B TNFSF8 TRAT1 UBASH3A VCAM1 WAS WDFY4 ZNF683 ZNF831

Column: 12920_2020_707_MOESM6_ESM.xlsx-Supplementary_Table_4-Unnamed_1
Caption: expression levels of each TIME-associated lncRNA/mRNA and performed survival analysis. In total, we identified 2**6**  Additional file 6. Information of the gene-gene interactions in purple module
Genes (172): ABI3 ADA2 ARHGAP15 ARHGAP9 BATF BTK BTLA C11orf21 CASS4 CCL19 CCR4 CCR5 CCR7 CD180 CD1B CD2 CD226 CD244 CD27 CD28 CD37 CD3D CD3E CD3G CD4 CD48 CD52 CD53 CD6 CD79B CD84 CD8A CD8B CD96 CIITA CLNK CMKLR1 CNR2 COL6A5 CRTAM CST7 CTSW CX3CR1 CXCL13 CXCR3 CXCR6 CYTIP DOCK10 DOCK2 DOK2 EVI2A EVI2B FASLG FCRL1 FCRL6 FERMT3 FUT7 GAB3 GBP4 GFI1 GPA33 GPR171 GPR174 GPR18 GPR25 GPR65 GPR82 GPRIN3 GPSM3 GRAP2 GZMK GZMM HLA-DOA HLA-DQA1 HLA-DQA2 HLA-DRB5 HTRA4 IKZF1 IL10RA IL12B IL16 IL18RAP IL2RG IL9R IRAG2 IRF4 IRF8 ITGB2 ITK ITM2A KCNA3 LAIR2 LAX1 LCP2 LGALS2 LILRA4 LILRB1 LRRK2 LTB LY9 LYZ MNDA MPEG1 MS4A1 MYO1F MZB1 NAIP NCKAP1L NFAM1 NIBAN3 NKG7 NME8 NRROS NUGGC P2RX1 P2RY10 P2RY13 P2RY8 PDCD1 PEAK3 PIK3CG PIK3R5 PLA2G2D PLEK PPP1R16B PRKCB PTCRA PTPRC RASAL3 RGS18 RHOH SAMD3 SASH3 SCML4 SELL SELPLG SH2D1A SIGLEC10 SIGLEC8 SLA SLA2 SLAMF1 SLAMF6 SNX20 SPI1 SPIB SPN SPOCK2 TAGAP TASL TBC1D10C TCL1A TESC TESPA1 TFEC TIFAB TIPE2 TLR10 TLR8 TMEM176B TMIGD2 TNFRSF13B TNFRSF17 TNFRSF1B TNFSF8 TRAT1 UBASH3A VCAM1 WAS WDFY4 ZNF683 ZNF831

Column: 12920_2020_707_MOESM5_ESM.xlsx-purple_sur_lnc_pc_oddsratio_deg-Additional_file_5_Information_of_the_genes_in_purple_module_that_associated_with_male_HNSCC_survival
Caption: each TIME-associated lncRNA/mRNA and performed survival analysis. In total, we identified 26 lncRNAs and 21**5**  Additional file 5. Information of the genes in purple module that associated with male HNSCC survival
Genes (213): ABI3 ADA2 AQP1 AR ARHGAP15 ARHGAP9 BATF BTK BTLA C11orf21 C1QTNF7 CASS4 CCL11 CCL19 CCR4 CCR5 CCR7 CD180 CD1B CD2 CD226 CD244 CD27 CD28 CD37 CD3D CD3E CD3G CD4 CD48 CD52 CD53 CD6 CD79B CD84 CD8A CD8B CD96 CGNL1 CIITA CLEC3B CLNK CMKLR1 CNR2 COL6A5 CR2 CREG2 CRTAM CST7 CTSW CX3CR1 CXCL13 CXCR3 CXCR6 CYTIP DOCK10 DOCK2 DOK2 DUSP9 ENPP3 ENPP6 EVI2A EVI2B FAM107A FAM110D FASLG FCER1A FCRL1 FCRL6 FERMT3 FGF10 FRZB FUT7 GAB3 GBP4 GFI1 GNG7 GNG8 GPA33 GPR171 GPR174 GPR18 GPR25 GPR65 GPR82 GPRIN3 GPSM3 GRAP2 GZMK GZMM HLA-DOA HLA-DQA1 HLA-DQA2 HLA-DRB5 HMCN2 HMGA2 HTRA4 IGF2BP2 IKZF1 IL10RA IL12B IL16 IL17REL IL18RAP IL2RG IL9R IRAG2 IRF4 IRF8 ITGAL ITGB2 ITK ITM2A KCNA2 KCNA3 KCNA5 KIT LAIR2 LAT LAX1 LCP2 LGALS2 LILRA4 LILRB1 LRRK2 LTB LTF LY9 LYZ MIXL1 MLXIPL MNDA MPEG1 MS4A1 MYO1F MZB1 NAIP NCKAP1L NFAM1 NIBAN3 NKG7 NME8 NRROS NUGGC NXPE4 P2RX1 P2RY10 P2RY13 P2RY8 PDCD1 PEAK3 PIK3CG PIK3R5 PKHD1L1 PLA2G2D PLAC1 PLEK PPP1R16B PRKCB PTCRA PTGFR PTPRC RASAL3 RGS18 RHOH RORB SAMD3 SASH3 SCML4 SELL SELPLG SH2D1A SH2D1B SIGLEC10 SIGLEC8 SLA SLA2 SLAMF1 SLAMF6 SNX20 SPI1 SPIB SPINK1 SPN SPOCK2 STC2 TACR1 TAGAP TASL TBC1D10C TCL1A TESC TESPA1 TFEC TIFAB TIPE2 TLR10 TLR8 TMEM176B TMIGD2 TNFRSF13B TNFRSF17 TNFRSF1B TNFSF8 TNXB TRAT1 UBASH3A VCAM1 WAS WDFY4 ZNF683 ZNF831 ZNF835

Column: 12920_2020_707_MOESM4_ESM.xlsx-Supplementary_Table_2-Additional_file_4_List_of_the_DEGs_in_high_IS_HNSCC_subgroups_compared_to_low_IS_HNSCC_and_normal_samples
Caption: total of 2739 DEGs between the high and low IS HNSCC subgroups, consisting of 18**4**  Additional file 4. List of the DEGs in high IS HNSCC subgroups compared to low IS HNSCC and normal samples
Genes (819): AADAC AADACL3 ABCA8 ABCA9 ABCC9 ABI3 ABI3BP ABRA ACADL ACHE ACKR1 ACSM5 ACTN2 ACTN3 ADA2 ADAMTS2 ADAMTS20 ADAMTS8 ADD2 ADGRD1 ADGRE1 ADH1B ADH7 ADIPOQ AGBL1 AGR3 AGTR1 AIF1 AIM2 ALOX12 ALOX15 ALPK3 AMPD1 AMY1B ANGPTL1 ANGPTL7 ANK2 ANKRD66 ANXA9 AOX1 APOBEC2 APOD APOL1 APOL3 AQP1 AR ARHGAP15 ARHGAP20 ARHGAP6 ARHGAP9 ART1 ART3 ARTN ASB11 ASB15 ASCL4 ASPA ASPG ASPN ATP13A4 ATP13A5 ATP1A2 ATP2A1 ATP2B2 ATP6V1B1 ATP6V1C2 ATP8A1 AXDND1 B3GNT6 B4GALNT4 BATF BEST3 BHMT2 BRDT BST2 BTK BTLA C10orf90 C11orf21 C11orf87 C16orf89 C1QA C1QB C1QC C1QL4 C1QTNF7 C3AR1 C4B C6 C7 CA3 CA8 CACNA1B CACNA1S CACNG1 CALB1 CALHM1 CAMK2A CAPN6 CASQ1 CASS4 CATSPERQ CAV3 CBLN2 CCDC187 CCDC38 CCKAR CCL11 CCL14 CCL18 CCL19 CCL2 CCL23 CCL4 CCN5 CCNA1 CCR1 CCR4 CCR5 CCR7 CD163 CD180 CD1B CD2 CD200R1 CD226 CD244 CD27 CD28 CD300A CD300C CD300LG CD37 CD3D CD3E CD3G CD4 CD48 CD52 CD53 CD6 CD70 CD74 CD79B CD84 CD8A CD8B CD96 CDH22 CDK5R2 CEACAM4 CEACAM7 CEBPE CFAP46 CGB5 CGNL1 CH25H CHI3L2 CHIT1 CHRDL1 CHST9 CIDEC CIITA CILP CIMIP1 CIROZ CLCNKB CLDN10 CLDN14 CLDN17 CLDN8 CLEC3B CLEC4A CLEC4G CLIC5 CLNK CLUL1 CMA1 CMKLR1 CNMD CNR2 COL19A1 COL2A1 COL3A1 COL4A6 COL6A5 COX6A2 CPA2 CR2 CREG2 CRIPTO CRTAC1 CRTAM CRYM CSF2 CSN3 CST7 CT45A1 CT45A10 CTAG2 CTNNA3 CTNND2 CTSG CTSW CX3CR1 CXCL12 CXCL13 CXCR3 CXCR6 CYBB CYP1A1 CYP26A1 CYTH4 CYTIP DCSTAMP DDIT4L DDO DDX60 DHRS7C DLL3 DLX2 DMD DMRT1 DNASE1L3 DNASE2B DOCK10 DOCK2 DOK2 DOK5 DPF1 DPF3 DPPA2 DPT DUSP29 DUSP9 DYNAP EBF2 ECM1 EDA2R EDAR ELF5 ENO3 ENPP3 ENPP4 ENPP6 ENTHD1 ENTPD8 ENTREP1 EPHA8 EPO EPYC ERN2 ERVH48-1 ESPNL ESRRB EVI2A EVI2B EXOC3L4 EXTL1 F2 FABP3 FABP6 FAM107A FAM110D FAM13C FASLG FBXO40 FCER1A FCER2 FCGR1A FCRL1 FCRL6 FERMT3 FGF10 FGF18 FGF19 FGF7 FGR FHL5 FIBCD1 FMO2 FNDC11 FOXH1 FOXI1 FOXI3 FOXL2 FOXL2NB FRMD3 FRZB FUT7 FXYD2 FYB2 GAB3 GABRA4 GABRA5 GABRG2 GABRP GALNT16 GARIN1B GAST GATA4 GBP4 GCNT3 GDF10 GDPD2 GFI1 GFRA1 GFY GJB7 GLI1 GNG7 GNG8 GOLGA6L7 GPA33 GPD1 GPIHBP1 GPR141 GPR149 GPR171 GPR174 GPR18 GPR25 GPR65 GPR82 GPRIN3 GPSM3 GRAP2 GRIN3B GRK7 GZMA GZMH GZMK GZMM HAVCR2 HCST HERC5 HES7 HHATL HJV HKDC1 HLA-DMA HLA-DMB HLA-DOA HLA-DPA1 HLA-DPB1 HLA-DQA1 HLA-DQA2 HLA-DQB1 HLA-DRA HLA-DRB1 HLA-DRB5 HMCN2 HMGA2 HMGCS2 HMX1 HNF1A HNF4A HOXA11 HOXA13 HOXB13 HOXB8 HOXC12 HRC HTN3 HTR1D HTR2C HTR3B HTRA4 IFI44L IFI6 IFIT1 IFNK IFNL1 IGDCC4 IGF1 IGF2BP1 IGF2BP2 IGF2BP3 IGFBPL1 IGFL3 IGSF6 IKZF1 IL10RA IL12B IL16 IL17REL IL18RAP IL1A IL2RG IL36G IL9R INSYN1 IQGAP2 IRAG2 IRF4 IRF8 ISG15 ITGAL ITGB2 ITK ITM2A ITPRID1 IYD JSRP1 KASH5 KBTBD12 KCNA1 KCNA2 KCNA3 KCNA5 KCNG3 KCNJ16 KCNJ4 KCNMB1 KEL KHDC1L KIT KLHL40 KLHL41 KLK11 KLK12 KREMEN2 KRT23 KRT3 KRT36 KRT37 KRT71 KRT79 KRT82 KRT84 KRT9 KRTAP19-1 KRTAP3-1 LAIR1 LAIR2 LAMP3 LAPTM5 LAT LAX1 LBX1 LCE1F LCP2 LDB3 LGALS2 LGI2 LHFPL4 LHX3 LHX9 LILRA4 LILRA5 LILRB1 LILRB2 LIM2 LIN28B LINGO4 LMOD2 LMOD3 LPL LRRC14B LRRC2 LRRC4C LRRK2 LST1 LTB LTF LY86 LY9 LYZ MAGEA10 MAGEA3 MAGEA6 MAGEA8 MAGEB6 MAGEC1 MAGEC2 MAP1LC3C MB MEF2C MEOX2 MFAP4 MFSD6L MGAM2 MGP MITF MIXL1 MLXIPL MMP12 MMP13 MMP8 MMP9 MMRN1 MNDA MORN3 MPEG1 MPP4 MPPED1 MRO MS4A1 MS4A15 MS4A7 MSI1 MUC19 MUC22 MUC7 MUSTN1 MYBPC1 MYBPC2 MYH6 MYH7 MYH8 MYL11 MYL2 MYL3 MYLK2 MYLK3 MYO1F MYOZ2 MYOZ3 MYPN MYRIP MZB1 NAIP NCKAP1L NDNF NECAB2 NEURL3 NEUROD2 NEXN NFAM1 NGB NIBAN3 NKG7 NKX2-2 NKX3-2 NLRP10 NME8 NMRK2 NOBOX NOS1 NPW NR3C2 NR4A3 NR5A1 NRG1 NRROS NT5C1A NTRK3 NTSR1 NUGGC NWD1 NXPE4 OAS2 OASL ODAM OGN OLFM4 ONECUT3 P2RX1 P2RY10 P2RY13 P2RY8 PADI2 PAGE2 PAX5 PDCD1 PDE1A PDIA2 PDLIM3 PDX1 PDZRN4 PEAK3 PEBP4 PEG3 PGR PI16 PIK3CG PIK3R5 PKHD1L1 PKIA PLA2G2A PLA2G2D PLAC1 PLAC9 PLCL1 PLCXD2 PLCXD3 PLEK PLIN1 PLN PLPP7 PNPLA3 PNPLA5 PODN POPDC2 POTEF POU4F1 POU6F2 PPP1R16B PPP1R1A PRAC2 PRB3 PRDM13 PRH2 PRKCB PRMT8 PRR27 PRR4 PRSS3 PSG5 PSORS1C2 PTCRA PTGFR PTGIS PTHLH PTPRC PTX4 PYGM QRFPR RAB3B RAC2 RASAL3 RCAN2 RCOR2 RELN RGS18 RHBDL3 RHBG RHOH RNASE10 RNASE6 RNF150 RNF157 ROR1 RORB RORC RPE65 RSAD2 RSPO3 RTBDN RTP3 RXRG SAA1 SAA2 SAA2-SAA4 SAA4 SAGE1 SALL3 SAMD3 SASH3 SCGB1A1 SCIMP SCML4 SCN7A SCN9A SCRG1 SCUBE3 SELL SELPLG SERPINA3 SERPINA9 SERPINB11 SERPINB2 SFRP1 SFRP4 SFTPA2 SGCA SGCD SH2D1A SH2D1B SIGLEC1 SIGLEC10 SIGLEC14 SIGLEC15 SIGLEC7 SIGLEC8 SIX3 SLA SLA2 SLAMF1 SLAMF6 SLAMF9 SLC11A1 SLC13A4 SLC1A7 SLC22A1 SLC22A11 SLC22A16 SLC27A6 SLC2A4 SLC30A3 SLC34A2 SLC35G3 SLC36A2 SLC5A12 SLC6A2 SLC6A4 SLC7A4 SLCO1B3 SLCO5A1 SLN SMC1B SMIM24 SMPX SMTNL1 SNED1 SNX20 SOD3 SORCS1 SOX30 SPATA21 SPDYC SPI1 SPIB SPINK1 SPINK9 SPN SPOCK2 SPX SRL ST6GALNAC1 STAC3 STAG3 STC2 STEAP1B STRA8 STRIT1 SUN3 SYCP2 SYN2 SYNGR4 SYNPO2 SYT1 SYT14 SYT16 SYT5 SYT8 TAC3 TACR1 TAF7L TAGAP TASL TBC1D10C TBX20 TBX4 TBX5 TCAP TCL1A TDRD15 TECRL TESC TESPA1 TFAP2E TFEC TFF1 TFPI2 TFR2 TH THEMIS TIFAB TIPE2 TLR10 TLR8 TMEM139 TMEM176B TMEM26 TMEM38A TMEM45B TMIGD2 TMPRSS11A TNFRSF13B TNFRSF17 TNFRSF1B TNFSF18 TNFSF4 TNFSF8 TNNC1 TNNC2 TNNI1 TNNT1 TNXB TOGARAM2 TPM2 TPRG1 TRARG1 TRAT1 TRDN TREM2 TRPV3 TSGA10IP TSPAN8 TYROBP UBASH3A ULBP1 UNC45B UPK1A UPK3A USP18 VAX1 VCAM1 VGLL2 VIL1 VIPR2 VSIG2 WAS WDFY4 XIRP1 XKR4 ZAN ZBTB16 ZFP42 ZFR2 ZNF280A ZNF385D ZNF541 ZNF683 ZNF831 ZNF835 ZNF883 ZP1
